Paper: PMC3234218
Gene lists read by software from the paper's tables and supplementary files (Rummagene). Names were converted to human gene symbols, whatever the organism studied; row order is not kept.

Column: pgen.1002413.s004.xls-BigTable-Unnamed_2
Caption: meta-analysis. The filled triangle represents the genetic score. All p-values are also reported in **Table S1**  Gene/allele information, regression coefficients, standard errors, and p-values for all tests in the growth model and the adult height analysis.(XLS)  Click here for additional data file
Genes (159): IGF1R, SOCS5, TASOR, PCCB, SLIT3, TSEN15, ZNF462, SLC38A9, TMEM176A, PAPPA, TGFB2, SCMH1, BOD1, ACBD4, CPN1, NME2, LYPLAL1, NUCB2, SF3B4, ZFAT, SMOX, DNAJC27, ADAMTSL3, NFIC, ZNRD2, FRS2, DOCK3, PIP4K2B, DTL, ADAMTS10, SYN3, SPAG17, MFAP2, MYO9B, HDAC11, ETV6, NFATC4, FER, CDK6, ZNF341, ID4, PPIF, QSOX2, MICA, GHSR, INSR, STAT2, WWC2, SLC22A5, DNM3, MYO9A, HHIP, SERPINE2, EIF2AK3, NCKAP5, TET2, L3MBTL3, ADGRG6, PDE11A, HMGA2, ZNF652, LCORL, C2CD4A, FBXW11, TEAD1, CYP19A1, MRTFB, TREH, BNC2, ZBTB38, FOLH1, LIN28B, HMGA1, NPR3, SOCS2, TRIP11, DOT1L, FUBP3, FLI1, GDF5, ADAM28, ANKRD13B, NPPC, GFPT2, TENT5A, RYBP, BMP2, MEF2C, TLE3, TUT7, GPC5, GIPC2, NOG, KCNJ12, SPIN1, PITX1, LPAR1, PRKCZ, JAZF1, CABLES1, CLIC4, RHOD, ACAN, KCNQ1, CCDC91, TULP4, ADAMTS3, CEP120, CASKIN1, LIN28A, DLEU7, SERPINH1, SUCLG2, CIAO3, TBX2, ADAMTS17, EFEMP1, ESR1, ZNFX1, VGLL2, DMAC2, KCNE2, DYM, IGF2BP2, PEX2, PML, HTR1D, MC4R, CENPW, SDR16C5, RAD51B, SENP6, SLCO1C1, CAMKMT, PTPDC1, RPL5, PDIA4, POLR1F, STARD3NL, PAPPA2, SBNO1, BMP6, ZBTB24, IGF2BP3, TNS1, JMJD4, LRRC37B, OR2J3, PKN2, GSDMC, LTBP1, LTBP2, SIX6, RTF1, CCDC3, QNG1, POLR2B, GNA12, IPPK
